Gene lists read by software from the paper's tables and supplementary files (Rummagene). Names were converted to human gene symbols, whatever the organism studied; row order is not kept.

Genes (67): ABCA13, ADAMDEC1, AIF1, ALOX5, C1QA, C1QB, C1QC, CCR1, CLEC5A, CLEC7A, CXCR4, DLL4, EPHB1, FCER1G, FCGR2A, FCGR3A, FGR, FOLR3, GPR68, GRB14, HCK, HK3, HOXA3, HOXA7, IFI44L, IQGAP2, IRF6, IRF8, ITGAM, ITGAX, LYZ, MAP3K5, MECOM, MMP1, MMP8, MMP9, MRC1, MUC13, NCAM1, NCF4, NCKAP1L, NKX3-2, NLRP10, PAK3, PIANP, PLA2G7, PMAIP1, PTGER4, RAB9B, RNASE6, S100A9, SAMSN1, SFRP1, SIGLEC7, SIGLEC9, SIX1, SLC7A2, SLPI, SOX11, SPI1, SYK, TLR2, TMEM176A, TMEM176B, TREM2, TYROBP, VSIG4
Column: Table3.XLSX-immune_related_genes-DEGs_enriched_by_the_functional_blocks_related_to_immune_genes; Table3.XLSX-immune_related_genes-Unnamed_7
Caption: Click here for additional data file

Genes (30): ANGPTL1, ANGPTL2, BMP8A, EFNA5, EGF, EREG, FGF1, FGF14, FGF16, FGF5, FGF7, FGF9, GREM1, GREM2, HGF, IGF1, MFAP2, PDGFB, PGF, SERPINF1, TGFA, TGFB2, THBS1, WNT10B, WNT11, WNT16, WNT2, WNT4, WNT5B, WNT7B
Column: Table3.XLSX-growth_factors-DEGs_enriched_by_the_functional_blocks_related_to_growth_factors; Table3.XLSX-growth_factors-Unnamed_7
Caption: Click here for additional data file

Genes (6): HLA-DOA, HLA-DPA1, HLA-DPB1, HLA-DRA, HLA-DRB1, HLA-F
Column: Table3.XLSX-Antigen_representing-DEGs_enriched_by_the_functional_blocks_related_to_antigen_presenting; Table3.XLSX-Antigen_representing-Unnamed_7
Caption: Click here for additional data file

Genes (12): CCL13, CCL18, CCL2, CCL20, CCL28, CCL8, CXCL1, CXCL12, CXCL14, CXCL3, CXCL6, PPBP
Column: Table3.XLSX-Chemokines-DEGs_enriched_by_the_functional_blocks_related_to_chemokines; Table3.XLSX-Chemokines-Unnamed_7
Caption: Click here for additional data file

Genes (11): CSF2, CXCL8, EDN1, IFNA1, IL11, IL12B, IL17D, IL18, IL32, IL34, IL6
Column: Table3.XLSX-Cytokines-DEGs_enriched_by_the_functional_blocks_related_to_cytokines; Table3.XLSX-Cytokines-Unnamed_7
Caption: Click here for additional data file

Genes (42): ANP32B, C1R, C1S, CBS, CDCA7L, CDKN1A, CLSTN2, CYP1B1, DDIT4, DUSP5, FBL, FGF1, GAS1, GPR155, HBEGF, HGF, IRAG1, KIAA1671, KRTAP1-5, LBR, MCUB, MOCOS, NMI, NRXN3, NTN4, PAM, PARP1, PDE4DIP, PICALM, PTMA, RND3, SERPINE1, SLC9A7, SNCAIP, SPOCD1, SRPX, SSRP1, STAT1, THBS1, TM4SF1, TNFRSF10C, WFDC1
Column: Table3.XLSX-Senescence-DEGs_enriched_by_the_functional_blocks_related_to_senescence; Table3.XLSX-Senescence-Unnamed_7
Caption: Click here for additional data file

Genes (5): FOXO1, HAND2, HOXA10, STAT5A, WNT4
Column: Table3.XLSX-DNA_methylation-DEGs_enriched_by_the_functional_blocks_related_to_DNA_methylation; Table3.XLSX-DNA_methylation-Unnamed_7
Caption: Click here for additional data file

Genes (5): COL2A1, GAPDH, PPARG, RPL13A, SPP1
Column: Table2.DOCX-0-Name
Caption: Click here for additional data file

Paper: PMC10133466
